Paper: PMC6354904 (part 2 of 6)
Gene lists read by software from the paper's tables and supplementary files (Rummagene). Names were converted to human gene symbols, whatever the organism studied; row order is not kept.

Column: 125_2018_4612_MOESM3_ESM.xlsx-PF-Gene_name
Caption: was negative for all contrasted stages, the gene was assigned to iPSCs (ESM Table **5**)  (XLSX 627 kb)
Genes (637): A4GNT ABCB10 ABL1 ACSL1 ADAMTS1 ADAMTS19 ADAMTS7 ADCK5 ADGRG6 ADM2 AJUBA AK3 AKR1D1 ALG9 ALPK3 AMDHD1 AMHR2 AMMECR1L ANKRD42 ANKRD50 ANTXR1 ANTXR2 APBA2 APOA2 APOB ARAP2 ARHGAP10 ARHGAP26 ARHGEF16 ARID1A ARL15 ARL4C ASNS ATAT1 ATF5 ATF7 ATP2B1 ATP7B ATXN1L AUTS2 B3GALT6 B3GLCT B4GALNT4 B9D2 BAZ1A BCAS3 BCHE BCL2L11 BCL6 BCL7A BCL7B BCL9 BLTP3A BMF BPHL BRD1 BRD10 BRI3 BRPF3 C19orf18 C1RL C1orf198 C20orf202 C20orf204 C2CD2 C5 C6orf163 CABLES2 CACNG6 CAMK1 CAMK2D CAPN14 CASP10 CASP2 CASP6 CAV2 CAVIN4 CBX8 CCDC125 CCDC142 CCDC17 CCDC85C CCNG2 CCNI CCNJ CCNL1 CCNL2 CD47 CDAN1 CDC42EP3 CDHR3 CDKN2AIP CEBPB CGA CGN CHAC1 CHAMP1 CHMP4A CHMP6 CHRNA10 CKB CKMT2 CLCF1 CLIC5 CLIP1 CNTF CNTNAP3B CPAMD8 CRAMP1 CREB3L2 CREBBP CREM CRISPLD2 CRPPA CRY2 CSF3R CSMD3 CSRNP2 CTNS CTSB CTXN1 CYTH1 CYTH2 DACT1 DAP DBR1 DCBLD1 DCHS1 DCUN1D2 DCUN1D3 DDAH2 DDHD2 DDIT3 DERL2 DGAT1 DGCR8 DHRS3 DHX32 DLG5 DMRT2 DNAJC16 DOCK9 DOT1L DPYS DRC8 DSC2 DSP DTX4 DUSP5 DVL3 DXO DYNC1LI2 DZIP1L EDEM1 EDIL3 EDNRA EEF1AKMT1 EEIG1 EFNA2 EFNA4 EFNB2 EGLN2 EHD1 EIF1 ELAPOR2 EML1 ENO3 EPC1 EPC2 EPHA4 EPHB6 ERF EXO5 EXOC3L4 EXOC6 EXOSC6 EXPH5 F2 F2R F7 FAM107B FAM181B FAM193A FAM193B FAM3B FAM53B FAM89B FBLN7 FBXL14 FBXW5 FBXW8 FCER1G FCHSD2 FHIP2A FIGNL2 FIZ1 FKRP FLACC1 FMO5 FMOD FN1 FNDC3B FOSL2 FOXA1 FOXA2 FOXA3 FOXP1 FOXP4 FRAS1 FRAT1 FREM2 FXR2 FZD2 GABRB1 GAL3ST4 GATA4 GCC1 GCNT3 GDF11 GHR GLIS2 GPCPD1 GPSM1 GRAP2 GSTA2 GTF2IRD2 GTF2IRD2B GUCY1A1 GZF1 H1-0 HAPLN1 HELQ HERC3 HERPUD1 HES1 HHAT HHEX HHIP HIC2 HIPK2 HLA-DPB1 HOMER3 HOXA1 HPN HS3ST3B1 HSD11B2 HSF2 HSF2BP HUNK IDH2 IFNE IFRD1 IFT57 IGF2R IGSF11 IGSF9 IKZF4 IL17D IL6ST INAVA ING3 INTS15 IP6K2 ISL2 ITGA11 ITGAV JDP2 JUP KANSL3 KAT6A KCNIP4 KCNK2 KCTD8 KDM6B KHDRBS2 KIAA0232 KIAA1958 KIF13B KIF26B KIF27 KLB KLF3 KMT5A LANCL2 LDLRAD4 LEPROT LIN52 LIN54 LIPG LPA LPAR2 LPIN2 LRCH1 LRP12 LRP2 LRRC41 LRRC4C LRRFIP2 LTBP1 LY6G6C MACO1 MACROH2A1 MAML2 MAP3K8 MAP4K4 MAPK8 MAPKAPK2 MARCHF6 MARVELD2 MAU2 MBD3 MBD6 MDK MECOM MED13 MED13L MED17 MEF2A MEF2C MEIS2 MEX3A MEX3B MEX3D MFSD6L MFSD8 MIDN MIER3 MMP14 MNT MORN1 MPND MRPL53 MSI1 MSI2 MTCL2 MTTP MYBPC3 MYD88 MYO6 NBEAL1 NBPF1 NCOA5 NCOA6 NEU1 NF1 NFE2L2 NFKBIL1 NID1 NINL NIPAL2 NKAPD1 NKX3-1 NME6 NPIPA5 NR2F2 NR4A1 NR4A2 NRDE2 NRGN NRL NUAK1 NWD2 NXF1 OBI1 OCLN ODC1 OLFML2B ONECUT2 OSGEP PAH PAIP1 PAOX PAQR9 PARD6G PATZ1 PBRM1 PCDH8 PCGF1 PCGF3 PCYT2 PDE11A PDE1B PDGFRA PER2 PGAP3 PGBD2 PHACTR1 PHC2 PHETA1 PHF10 PHF20L1 PHLDB1 PHLDB2 PIK3C2B PIK3R3 PKIG PLAC8L1 PLAGL2 PLCG1 PLEKHA6 PLEKHH1 PLEKHO1 PLG PLK2 PLPP6 PLXNA1 PLXNB1 PLXNB2 PNRC1 POFUT2 POGK PPP1R15A PPP1R18 PPP6R2 PRCP PRKD1 PRKRA PROM1 PROSER2 PRR22 PRSS1 PRSS16 PRTG PSAPL1 PSKH1 PSTK PTGIS PTP4A1 PXMP2 RABGEF1 RAI1 RANBP9 RARA RARB RBM48 RBM4B RBMS3 RESF1 RFNG RFX2 RGPD8 RGS12 RILPL1 RING1 RIPPLY3 RNF122 RNF208 ROBO2 RP9 RTL6 RXRA S1PR2 SBK1 SCAF8 SCMH1 SEMA4C SERPINA11 SERPINB1 SESN2 SESN3 SFT2D3 SFXN2 SGF29 SGK3 SH3BP2 SH3RF2 SH3YL1 SHBG SHOX2 SIAH1 SIX5 SKAP2 SLC16A4 SLC35B2 SLC35E2B SLC47A1 SLC66A2 SLC6A16 SLC6A9 SLC7A11 SLC7A7 SLCO5A1 SMC3 SMO SMOX SNCAIP SNTB1 SNX31 SOCS6 SOSTDC1 SOWAHB SOX11 SOX21 SOX4 SPATA6L SPATA7 SPHK2 SPMIP5 SPOCK2 SPSB4 SPTBN5 SPTLC3 SRCAP SSH1 ST6GALNAC1 ST8SIA2 ST8SIA3 STAG1 STAM2 STK17A STK31 SYCP2 TBL1XR1 TBX1 TCAIM TCF7 TCF7L2 TEAD1 TEAD2 TEF TEPSIN TES TESK2 TET3 TGFBR1 TGFBR2 TGIF2 THSD7B TIAM1 TIGD3 TIGD5 TLE3 TMC7 TMEM100 TMEM127 TMEM144 TMEM222 TMEM237 TMEM44 TMEM64 TMEM94 TOB1 TOX3 TP53I3 TRABD2B TRAM2 TRIB3 TRIOBP TRMO TRPC3 TSC22D1 TSHZ2 TST TSTD2 TTC3 TTC6 TUBB4A TXNDC11 UBA7 UBE2R2 UBTD2 ULBP1 ULK1 UNC13C UNC93A USP3 USP43 UTRN VAT1L VEZF1 VWA2 VWCE WDR81 WFIKKN1 XIRP1 YPEL1 YPEL2 ZBED3 ZBTB16 ZBTB17 ZBTB22 ZBTB49 ZFHX3 ZFPM2 ZFTA ZKSCAN2 ZKSCAN8 ZNF140 ZNF154 ZNF180 ZNF184 ZNF214 ZNF222 ZNF232 ZNF250 ZNF254 ZNF268 ZNF286A ZNF358 ZNF408 ZNF43 ZNF440 ZNF443 ZNF445 ZNF454 ZNF48 ZNF506 ZNF513 ZNF516 ZNF518B ZNF543 ZNF554 ZNF565 ZNF570 ZNF582 ZNF606 ZNF627 ZNF628 ZNF660 ZNF664 ZNF689 ZNF703 ZNF710 ZNF713 ZNF747 ZNF764 ZNF777 ZNF784 ZNF799 ZNF823 ZNF846 ZNRF1 ZSCAN16 ZSCAN29 ZSCAN5A ZSCAN9 ZSWIM6

Column: 125_2018_4612_MOESM3_ESM.xlsx-PE-Ensembl_ID
Caption: was negative for all contrasted stages, the gene was assigned to iPSCs (ESM Table **5**)  (XLSX 627 kb)
Genes (619): ABCA6 ABCA8 ABO ACAA1 ACAN ACSM3 ACTA1 ACTC1 ACTG2 ACY3 ADAM32 ADAMTS16 ADAMTS9 ADCY6 ADGRA3 ADGRD1 ADHFE1 AFDN AFP AGBL3 AGO4 AGTR1 AKAP9 ALG14 ANGPT2 ANKRD49 ANKRD53 ANKS1A ANXA3 ANXA4 APOBEC2 APPL2 AQP10 AQP3 ARHGAP21 ARHGAP32 ARHGAP39 ARHGAP8 ARHGEF17 ARID3C ARID4B ARL14 ARPIN ASAP2 ASB2 ASGR2 ASRGL1 ASXL1 ATF7IP2 ATP10D ATP11B ATP6V0D2 ATXN1 ATXN7 BAZ2B BDH2 BEND7 BICC1 BMI1 BMPR1B BRICD5 BTBD19 C12orf75 C2orf15 C2orf72 C8orf34 CACNB3 CALB1 CAPN9 CARD8 CBLIF CBY1 CCDC121 CCDC148 CCDC159 CCDC191 CCDC198 CCDC30 CCDC57 CCDC68 CCDC93 CCN1 CCT6B CD101 CD300A CDH13 CDH6 CDH7 CDH9 CDK19 CDX2 CEACAM19 CEACAM6 CEMIP CENATAC CEP112 CEP290 CFAP221 CFAP69 CFAP91 CFI CHDH CHL1 CHMP4C CHST15 CIBAR1 CIRBP CISH CLBA1 CLCN3 CLDN1 CLEC2D CLIC6 CNGA1 CNKSR1 CNN1 CNR1 CNTN3 COL12A1 COL24A1 COL2A1 CPA1 CPA4 CPXM1 CREB3 CREB5 CRIM1 CRTC3 CSPP1 CSRP1 CST2 CTNNBIP1 CTNND1 CTNND2 CUX2 CXCL8 CXXC4 CYBC1 CYP39A1 CYREN DAPK3 DCDC2 DCLK2 DCLRE1C DCST2 DECR1 DENND1B DENND2A DENND4C DENND5B DEUP1 DISP1 DKK2 DLL1 DMWD DNAAF9 DNAH5 DNAJC22 DNAJC27 DNAL1 DNASE1 DPF3 DPYSL4 DRC3 DRC4 DYNC2LI1 DYNLRB2 EBF2 EBF4 ECE1 ECM2 EDN1 EFEMP1 EFR3B EGFL8 EGFR EGR3 ELF1 ELFN1 ELMOD3 ENC1 EPB41L5 EPHA7 EPS8 ERBIN ERICH5 ERV3-1 F3 FAM120B FAM13B FAM151A FANCC FBXL13 FBXO15 FER FGD3 FGFR2 FHIP2B FIBIN FLRT2 FMO1 FOXO3 FRMD4B FRMD6 FRZB FSCN2 FSTL3 GALNT4 GARIN1A GFRA3 GJA4 GKAP1 GLIPR1 GOLGA6L2 GOLGB1 GPRC5C GRAMD4 GRIN2A GSDME GUCY1A2 H6PD HABP2 HABP4 HACD2 HAVCR1 HDHD3 HECTD2 HERPUD2 HES4 HFM1 HGSNAT HKDC1 HLCS HMGCS2 HNF4A HOGA1 HOOK3 HOXA2 HOXA3 HOXA4 HP1BP3 HPX HSPB8 HYI IFI27 IFNLR1 IFT140 IFT88 IGF2 IGFBP7 IL1RAP IL32 INCA1 INHA INMT INSR ITGB8 IYD JAG1 JHY JMJD7-PLA2G4B JOSD1 KATNIP KBTBD11 KCNH3 KCNJ16 KCNJ4 KCNJ8 KCNQ5 KHNYN KIAA1217 KIAA1549 KIF24 KLHL22 KLHL31 KLHL5 KNG1 KRT18 KRT8 LBX2 LGALS3 LMNA LMNTD2 LMO3 LMOD1 LNX1 LNX2 LPAR6 LPP LRRC1 LRRC27 LRRC39 LRRC7 LRRN4 LTB LTBP3 LYPD1 LYPD6 LYPD6B MAF MAFK MAP10 MAP3K1 MAP4K5 MAPK4 MARF1 MASP1 MBOAT4 MEGF6 MEIS1 MEP1A METRNL METTL24 MICAL2 MITF MMP11 MMP19 MOXD1 MPP7 MRTFB MS4A8 MSRB3 MTCL1 MTHFSD MTMR10 MXD3 MYH15 MYO15B MYO18B MYPN MYRF NAA38 NAB1 NAGK NCK2 NCOA1 NDFIP1 NDST1 NECAB1 NETO1 NEXN NFATC2 NFKBIZ NHLRC3 NHSL1 NIPAL1 NKX6-2 NMT2 NOX4 NPAS4 NPHP3 NR2F1 NR4A3 NR5A2 NRG3 NRIP1 NRP1 NT5C2 NTRK2 NUAK2 NUTM2A NUTM2D NXPH2 ODF2L ONECUT1 ONECUT3 PACS2 PALM PALMD PARD3B PARP10 PARVA PCDH15 PCDHB11 PCDHB2 PCDHB6 PCGF5 PCNX4 PDE3A PDE6A PDE8A PDGFA PHTF1 PIGZ PIK3AP1 PKDCC PKNOX2 PLA2G12B PLA2G4B PLCB1 PLD1 PLEKHA7 PLEKHB1 PLEKHG5 PLEKHH2 POPDC2 PPP1R12B PPP1R13B PPP1R9A PPP2R3A PRDM16 PRDM2 PRICKLE1 PRKACB PROX1 PRR5-ARHGAP8 PRSS35 PTF1A PTH2R PTPN21 PTPRH PTPRT PTPRU PVR PYGO1 QRICH2 RAB11FIP1 RAB11FIP3 RAB32 RAB3IP RALGAPA2 RALYL RAMP1 RASSF9 RBBP8NL RBM23 RBM5 RBMS2 RC3H1 RCAN1 RELN RFTN2 RHOU RIN2 RIPK4 RIPOR1 RND1 RNF144A RNF207 RNFT1 RSPH14 RUNX1 RWDD2A S100A3 SAMD4A SANBR SATB1 SCARA3 SCN11A SCTR SCUBE3 SDC4 SDSL SEMA3B SEMA3C SEMA3D SENP7 SEPTIN8 SERPINA4 SERPINB6 SERPINB8 SERPINF1 SERPINF2 SERPING1 SERPINI2 SERTAD2 SFRP5 SGSM2 SH3BGRL2 SHISA3 SI SIK2 SIPA1L2 SIPA1L3 SIRT4 SLC12A6 SLC20A2 SLC25A27 SLC25A41 SLC35D2 SLC44A3 SLC44A4 SLC44A5 SLC4A4 SLFNL1 SLITRK6 SMAD3 SMTN SMYD2 SORBS2 SORT1 SOS2 SOX6 SOX9 SPACA6 SPATS2 SPHK1 SPHKAP SPOCK1 SPRR2F SPSB3 SREK1 SRGAP1 SRR SRSF12 SRSF6 ST14 STAR STAT1 STAT2 STAT4 SULT1C4 SUN2 SVIL SYDE2 TACSTD2 TANC1 TBCK TCTN2 TEKT5 TET2 TGFB2 THBS1 THBS3 THNSL2 THPO TIA1 TLL1 TM4SF4 TMC3 TMC4 TMEM106C TMEM117 TMEM72 TMEM91 TMPRSS3 TMUB2 TNFRSF25 TNFRSF9 TNFSF15 TNS3 TOGARAM1 TRAF1 TRIO TSPOAP1 TTC12 TTC21A TTC33 TTLL3 TTLL7 TUFT1 UBE3B UCN2 UGT2A3 UGT2B7 UGT3A1 UNC5C USP40 USP47 VGLL3 VGLL4 VIM VSIG2 VTN VXN WASF3 WDR19 WDR31 WDR72 WDR86 WDTC1 WEE1 WNK2 WNT11 WNT8B WWOX ZBTB20 ZDHHC17 ZFHX4 ZFP2 ZFPM1 ZFYVE1 ZFYVE16 ZG16 ZKSCAN7 ZNF112 ZNF135 ZNF189 ZNF19 ZNF223 ZNF224 ZNF235 ZNF266 ZNF362 ZNF385B ZNF432 ZNF438 ZNF44 ZNF444 ZNF446 ZNF471 ZNF497 ZNF527 ZNF528 ZNF546 ZNF547 ZNF548 ZNF557 ZNF568 ZNF608 ZNF618 ZNF624 ZNF641 ZNF69 ZNF704 ZNF75A ZNF763 ZSCAN23 ZSCAN26

Column: 125_2018_4612_MOESM3_ESM.xlsx-PE-Gene_name
Caption: was negative for all contrasted stages, the gene was assigned to iPSCs (ESM Table **5**)  (XLSX 627 kb)
Genes (617): ABCA6 ABCA8 ABO ACAA1 ACAN ACSM3 ACTA1 ACTC1 ACTG2 ACY3 ADAM32 ADAMTS16 ADAMTS9 ADCY6 ADGRA3 ADGRD1 ADHFE1 AFDN AFP AGBL3 AGTR1 AKAP9 ALG14 ANGPT2 ANKRD49 ANKRD53 ANKS1A ANXA3 ANXA4 APOBEC2 APPL2 AQP10 AQP3 ARHGAP21 ARHGAP32 ARHGAP39 ARHGAP8 ARHGEF17 ARID3C ARID4B ARL14 ARPIN ASAP2 ASB2 ASGR2 ASRGL1 ASXL1 ATF7IP2 ATP10D ATP11B ATP6V0D2 ATXN1 ATXN7 BAZ2B BDH2 BEND7 BICC1 BMI1 BMPR1B BRICD5 BTBD19 C12orf75 C2orf15 C2orf72 C8orf34 CACNB3 CALB1 CAPN9 CARD8 CBY1 CCDC121 CCDC148 CCDC159 CCDC191 CCDC198 CCDC30 CCDC57 CCDC68 CCDC93 CCN1 CCT6B CD101 CD300A CDH13 CDH6 CDH7 CDH9 CDK19 CDX2 CEACAM19 CEACAM6 CEMIP CENATAC CEP112 CEP290 CFAP221 CFAP69 CFAP91 CFI CHDH CHL1 CHMP4C CHST15 CIBAR1 CIRBP CISH CLBA1 CLCN3 CLDN1 CLEC2D CLIC6 CNGA1 CNKSR1 CNN1 CNR1 CNTN3 COL12A1 COL24A1 COL2A1 CPA1 CPA4 CPXM1 CREB3 CREB5 CRIM1 CRTC3 CSPP1 CSRP1 CST2 CTNNBIP1 CTNND1 CTNND2 CUX2 CXCL8 CXXC4 CYBC1 CYP39A1 CYREN DAPK3 DCDC2 DCLK2 DCLRE1C DCST2 DECR1 DENND1B DENND2A DENND4C DENND5B DEUP1 DISP1 DKK2 DLL1 DMWD DNAAF9 DNAH5 DNAJC22 DNAJC27 DNAL1 DNASE1 DPF3 DPYSL4 DRC3 DRC4 DYNC2LI1 DYNLRB2 EBF2 EBF4 ECE1 ECM2 EDN1 EFEMP1 EFR3B EGFL8 EGFR EGR3 ELF1 ELFN1 ELMOD3 ENC1 EPB41L5 EPHA7 EPS8 ERBIN ERICH5 ERV3-1 F3 FAM120B FAM13B FAM151A FANCC FBXL13 FBXO15 FER FGD3 FGFR2 FHIP2B FIBIN FLRT2 FMO1 FOXO3 FRMD4B FRMD6 FRZB FSCN2 FSTL3 GALNT4 GARIN1A GFRA3 GJA4 GKAP1 GLIPR1 GOLGA6L2 GOLGB1 GPRC5C GRAMD4 GRIN2A GSDME GUCY1A2 H6PD HABP2 HABP4 HACD2 HAVCR1 HDHD3 HECTD2 HERPUD2 HES4 HFM1 HGSNAT HKDC1 HLCS HMGCS2 HNF4A HOGA1 HOOK3 HOXA2 HOXA3 HOXA4 HP1BP3 HPX HSPB8 HYI IFI27 IFNLR1 IFT140 IFT88 IGF2 IGFBP7 IL1RAP IL32 INCA1 INHA INMT INSR ITGB8 IYD JAG1 JHY JMJD7-PLA2G4B JOSD1 KATNIP KBTBD11 KCNH3 KCNJ16 KCNJ4 KCNJ8 KCNQ5 KHNYN KIAA1217 KIAA1549 KIF24 KLHL22 KLHL31 KLHL5 KNG1 KRT18 KRT8 LBX2 LGALS3 LMNA LMNTD2 LMO3 LMOD1 LNX1 LNX2 LPAR6 LPP LRRC1 LRRC27 LRRC39 LRRC7 LRRN4 LTB LTBP3 LYPD1 LYPD6 LYPD6B MAF MAFK MAP10 MAP3K1 MAP4K5 MAPK4 MARF1 MASP1 MBOAT4 MEGF6 MEIS1 MEP1A METRNL METTL24 MICAL2 MITF MMP11 MMP19 MOXD1 MPP7 MRTFB MS4A8 MSRB3 MTCL1 MTHFSD MTMR10 MXD3 MYH15 MYO15B MYO18B MYPN MYRF NAA38 NAB1 NAGK NCK2 NCOA1 NDFIP1 NDST1 NECAB1 NETO1 NEXN NFATC2 NFKBIZ NHLRC3 NHSL1 NIPAL1 NKX6-2 NMT2 NOX4 NPAS4 NPHP3 NR2F1 NR4A3 NR5A2 NRG3 NRIP1 NRP1 NT5C2 NTRK2 NUAK2 NUTM2A NUTM2D NXPH2 ODF2L ONECUT1 ONECUT3 PACS2 PALM PALMD PARD3B PARP10 PARVA PCDH15 PCDHB11 PCDHB2 PCDHB6 PCGF5 PCNX4 PDE3A PDE6A PDE8A PDGFA PHTF1 PIGZ PIK3AP1 PKDCC PKNOX2 PLA2G12B PLA2G4B PLCB1 PLD1 PLEKHA7 PLEKHB1 PLEKHG5 PLEKHH2 POPDC2 PPP1R12B PPP1R13B PPP1R9A PPP2R3A PRDM16 PRDM2 PRICKLE1 PRKACB PROX1 PRR5-ARHGAP8 PRSS35 PTF1A PTH2R PTPN21 PTPRH PTPRT PTPRU PVR PYGO1 QRICH2 RAB11FIP1 RAB11FIP3 RAB32 RAB3IP RALGAPA2 RALYL RAMP1 RASSF9 RBBP8NL RBM23 RBM5 RBMS2 RC3H1 RCAN1 RELN RFTN2 RHOU RIN2 RIPK4 RIPOR1 RND1 RNF144A RNF207 RNFT1 RSPH14 RUNX1 RWDD2A S100A3 SAMD4A SANBR SATB1 SCARA3 SCN11A SCTR SCUBE3 SDC4 SDSL SEMA3B SEMA3C SEMA3D SENP7 SERPINA4 SERPINB6 SERPINB8 SERPINF1 SERPINF2 SERPING1 SERPINI2 SERTAD2 SFRP5 SGSM2 SH3BGRL2 SHISA3 SI SIK2 SIPA1L2 SIPA1L3 SIRT4 SLC12A6 SLC20A2 SLC25A27 SLC25A41 SLC35D2 SLC44A3 SLC44A4 SLC44A5 SLC4A4 SLFNL1 SLITRK6 SMAD3 SMTN SMYD2 SORBS2 SORT1 SOS2 SOX6 SOX9 SPACA6 SPATS2 SPHK1 SPHKAP SPOCK1 SPRR2F SPSB3 SREK1 SRGAP1 SRR SRSF12 SRSF6 ST14 STAR STAT1 STAT2 STAT4 SULT1C4 SUN2 SVIL SYDE2 TACSTD2 TANC1 TBCK TCTN2 TEKT5 TET2 TGFB2 THBS1 THBS3 THNSL2 THPO TIA1 TLL1 TM4SF4 TMC3 TMC4 TMEM106C TMEM117 TMEM72 TMEM91 TMPRSS3 TMUB2 TNFRSF25 TNFRSF9 TNFSF15 TNS3 TOGARAM1 TRAF1 TRIO TSPOAP1 TTC12 TTC21A TTC33 TTLL3 TTLL7 TUFT1 UBE3B UCN2 UGT2A3 UGT2B7 UGT3A1 UNC5C USP40 USP47 VGLL3 VGLL4 VIM VSIG2 VTN VXN WASF3 WDR19 WDR31 WDR72 WDR86 WDTC1 WEE1 WNK2 WNT11 WNT8B WWOX ZBTB20 ZDHHC17 ZFHX4 ZFP2 ZFPM1 ZFYVE1 ZFYVE16 ZG16 ZKSCAN7 ZNF112 ZNF117 ZNF135 ZNF189 ZNF19 ZNF223 ZNF224 ZNF235 ZNF266 ZNF362 ZNF385B ZNF432 ZNF438 ZNF44 ZNF444 ZNF446 ZNF471 ZNF497 ZNF527 ZNF528 ZNF546 ZNF547 ZNF548 ZNF557 ZNF568 ZNF608 ZNF618 ZNF624 ZNF641 ZNF69 ZNF704 ZNF75A ZNF763 ZSCAN23 ZSCAN26

Column: 125_2018_4612_MOESM3_ESM.xlsx-EP-Ensembl_ID
Caption: was negative for all contrasted stages, the gene was assigned to iPSCs (ESM Table **5**)  (XLSX 627 kb)
Genes (787): ABCC10 ABCC3 ABCG2 ABHD13 ACCS ACKR1 ACTA2 ACVRL1 ADAM12 ADAMTS5 ADGB ADH1A ADH1C ADORA2A ADPRHL1 ADRA2A AGR2 AGR3 AGXT AHR AK5 AK8 AKR1B10 ALDH1A1 ALDH1L1 AMBP AMH AMIGO2 AMPD3 ANGEL1 ANGPT1 ANGPTL3 ANK1 ANKHD1-EIF4EBP3 ANKRD45 ANKRD54 ANKRD66 ANKS1B ANXA13 AOAH AOC1 AP5Z1 APOA1 APOC3 ARFRP1 ARHGAP9 ARHGEF33 ARHGEF38 ARMC2 ARMC3 ART3 ASIC2 ATOSA ATP1B1 ATP2B4 AVPR1A B3GALT1 B3GAT1 BACE1 BAIAP2L2 BAIAP3 BARX2 BATF2 BBLN BBOF1 BBS1 BBS5 BCL2 BCO2 BHMT BMP1 BORCS8 BRINP2 BTG2 BTN1A1 C10orf95 C11orf16 C11orf21 C11orf87 C14orf93 C19orf44 C1QL1 C1QL3 C3orf70 C4A C4B C6 C6orf118 C6orf141 C7 C7orf57 C8G CA13 CABCOCO1 CACNG5 CADM2 CADM3 CALCOCO2 CALHM3 CAPSL CARTPT CASZ1 CATIP CATSPERG CAVIN2 CBFA2T3 CC2D2A CCDC13 CCDC146 CCDC157 CCDC178 CCDC181 CCDC24 CCDC40 CCDC60 CCDC87 CCK CCN3 CCNA1 CD164 CD22 CDH10 CDH11 CDH12 CDH17 CDH26 CDK20 CDK5RAP3 CDKAL1 CDKN1C CELA3A CENPS CEP164 CEP41 CEP97 CERKL CFAP100 CFAP107 CFAP119 CFAP126 CFAP144 CFAP157 CFAP184 CFAP210 CFAP276 CFAP43 CFAP44 CFAP45 CFAP46 CFAP52 CFAP53 CFAP54 CFAP57 CFAP61 CFAP65 CFAP70 CFAP74 CFAP77 CFAP90 CFAP99 CFTR CH25H CHD7 CHRNA7 CIBAR2 CILK1 CIMAP1B CIMAP3 CIMIP1 CIMIP2B CIMIP2C CIMIP5 CLCA1 CLDN15 CLDN5 CLHC1 CLMN CLXN CNP COBL COL21A1 COL22A1 COL28A1 COLQ COQ4 CORIN CPA2 CPLANE2 CPM CRH CRISPLD1 CROCC2 CSF1R CTHRC1 CTSO CYP26B1 CYP7B1 DAAM2 DAW1 DCDC1 DENND6B DEPP1 DEPTOR DGKI DHRS7 DIO1 DLK1 DMPK DNAAF1 DNAAF11 DNAAF3 DNAAF4 DNAAF8 DNAH2 DNAH6 DNAH7 DNAH9 DNAI1 DNAI2 DNAI3 DNAI4 DNAI7 DNAJB13 DNALI1 DND1 DOCK5 DOK3 DPP10 DPY19L2 DRC1 DRC10 DRC2 DRC7 DRD2 DRICH1 DTHD1 DUOX2 DUOXA2 DUSP18 DYNLT2B DYNLT5 EDAR EFCAB12 EFCAB6 EFCAB7 EFHB EFHC1 EHBP1L1 EHF ELF3 ELF5 ENKD1 ENKUR ENO4 ENPP2 ERICH3 ERLN ERN1 ERVK3-1 ESAM EVI5 EXD3 EXOC7 EYA4 FAM110B FAM135B FAM162B FAM163A FAM227A FAM241B FAM81A FAM81B FANK1 FBLN5 FBRS FBXO8 FBXO9 FER1L6 FFAR2 FGB FGF9 FGG FHAD1 FMNL2 FOXJ1 FRMPD2 FSD1L FSIP1 FSTL5 FYRD1 GABRB2 GABRG3 GADD45A GADL1 GALNS GALNT15 GALNT16 GALR1 GALR2 GAS2L3 GAST GCA GCKR GCLM GCNT1 GDA GDF15 GDPD5 GDPGP1 GFRA1 GGT5 GHRH GHRL GIT2 GLB1L GLRB GP2 GPAT3 GPATCH2 GPD1 GPR148 GPR35 GPR88 GPX2 GRIP2 GRM8 GSDMB GSG1 GSTA1 GTF2B GUCY2C H2AC11 H2BC11 H2BC12 HAP1 HECW2 HEY1 HEYL HGFAC HIPK3 HLA-DQA2 HOXA5 HOXB1 HOXB2 HOXB3 HOXB4 HOXB5 HOXD1 HPGD HPSE HRH1 HS3ST5 HSD17B2 HSPA12A HTR1A HTR1B HYDIN IFFO2 IFT172 IFT22 IFT46 IFT70B IGFBP1 IGFN1 IGSF10 IL22RA1 IL6R INHBA INKA2 INO80B INSRR IQANK1 IQCE IQUB IRAG2 IRF8 ITGA10 ITGAL ITIH1 JAM3 JMJD4 KAT6B KCND3 KCNE4 KCNH6 KCNH7 KCNJ5 KCNK16 KCNMB1 KCTD12 KIAA2012 KIF16B KIF19 KIF6 KIF9 KIRREL2 KLHL32 KLLN LAPTM5 LBX1 LCN2 LDLRAD1 LDLRAP1 LEKR1 LGALS8 LHX4 LIAT1 LIG4 LIMCH1 LRATD1 LRRC10B LRRC23 LRRC46 LRRC49 LRRC53 LRRC56 LRRC73 LRRC74B LRRC9 LRRIQ1 LRRTM1 LRTM2 LTB4R LYRM1 LZTFL1 MAB21L2 MAK MAN2A2 MAP3K19 MAP9 MAPK15 MAPK8IP3 MAPKBP1 MARCHF8 MATN2 MBL2 MC3R MDH1B ME3 MEST METRN MGAM MGAM2 MIB2 MINAR1 MINDY4 MMP16 MMUT MNX1 MORN2 MORN3 MORN5 MPPED2 MPV17L MPZ MRAS MROH8 MSS51 MTG1 MUC15 MYH3 MYOM2 MYOM3 N4BP2L1 NAA40 NAALADL1 NAGPA NAIP NANOS1 NAT1 NBEAL2 NCAM2 NDRG1 NDST3 NEGR1 NEK10 NEK11 NEK5 NELL1 NEUROG3 NFE2 NGF NHLH1 NHLRC4 NID2 NIPSNAP3B NKX6-3 NME5 NME9 NMNAT1 NNMT NOSTRIN NOXRED1 NPAS3 NPHP1 NPHP4 NPIPB2 NPTX1 NPY1R NPY5R NRG4 NTNG1 NTRK1 NUPR1 OCA2 ODAD1 ODAD4 OLIG1 OPRK1 OR51E1 ORMDL3 OSCP1 OSGIN1 OSR1 OVGP1 P2RX1 PACRG PAX4 PBXIP1 PCDH9 PCED1A PCSK5 PDE1C PDE5A PDE6B PDE8B PDZRN3 PELI2 PHLDA1 PHOX2A PHYKPL PIERCE2 PIH1D2 PIRT PLAT PLB1 PLEKHG1 PLEKHM1 PLGLB1 PMFBP1 POMT2 POSTN POU4F1 PPIL6 PPP1R14C PPP1R1A PPP1R3C PPP1R3D PRDM6 PRDM8 PRICKLE2 PRLHR PROSER3 PRR16 PRR29 PRSS12 PRSS23 PRSS3 PSCA PSD4 PTGER2 PTGES2 PTHLH PTS RAB26 RAB36 RABL2A RABL2B RANBP10 RAP1GAP2 RAPGEF5 RASD1 RASL11A RASSF6 RBP1 RCBTB1 RDH5 REC8 REV3L RFX3 RFX6 RGCC RGL1 RGS20 RGS22 RGS4 RGS6 RHOH RIPOR2 RNASE1 RNF146 RNF157 RNF183 ROGDI ROPN1L RSAD2 RSPH1 RSPH10B RSPH3 RSPH4A RSPO2 RTL1 RYR2 SAMD15 SATB2 SAXO4 SCG2 SCN1B SCNN1B SCNN1D SCNN1G SCUBE2 SDK2 SELENOP SEPTIN12 SERINC2 SERPINA1 SERPINA5 SERPIND1 SFT2D2 SGPL1 SH3RF3 SH3TC2 SIRT7 SKOR1 SLC12A2 SLC13A2 SLC14A2 SLC16A6 SLC16A8 SLC17A4 SLC17A8 SLC24A3 SLC26A3 SLC26A4 SLC26A9 SLC2A12 SLC30A10 SLC38A10 SLC38A3 SLC6A12 SLC7A9 SLC9A8 SLCO2B1 SLCO3A1 SMIM14 SMIM5 SMOC1 SMPD2 SORD SOX5 SPA17 SPACA9 SPAG1 SPAG17 SPAG6 SPAG8 SPATA17 SPATA31H1 SPATA33 SPEF1 SPEF2 SPINK1 SPMIP6 SQOR SQSTM1 SRL SSTR2 ST3GAL6 STARD13 STK33 STOX1 STUM SUCLG1 SULT1A1 SULT1B1 SUSD1 SUSD2 SYNPR SYT16 SYT4 SYTL3 TACC2 TACR1 TAL2 TARBP1 TAS2R10 TCHP TCP10L TCP11L2 TCTN1 TDO2 TEKT1 TEKT2 TEKT4 TENT5C TEX9 TF TFPI2 TG THEM6 THRB THSD4 TIFA TLCD4 TM4SF1 TM4SF18 TMED8 TMEM132C TMEM171 TMEM217 TMEM220 TMEM231 TMEM232 TMEM51 TMPRSS5 TMTC2 TNFSF13B TNN TP53INP1 TP53INP2 TPCN1 TPPP3 TRAF3 TRIM50 TRIM58 TRIM73 TSHR TSNAXIP1 TSPAN1 TSPAN11 TSPAN13 TSPAN18 TSPAN19 TSPAN32 TSPYL5 TTC29 TTLL6 TTLL9 TTYH1 TUBA4B TXNL4B TYMP UBXN10 UBXN11 UCN3 UCP2 UCP3 UGDH ULBP3 UPB1 VGLL2 VSIR VSTM2L VWA3A VWA5B1 WBP1 WDR38 WDR73 WDR93 WHR1 WIPF1 WNT5A WNT7B YJEFN3 ZACN ZBBX ZBTB18 ZBTB40 ZBTB48 ZC2HC1C ZDHHC1 ZEB2 ZFAND2A ZFAND4 ZFYVE27 ZMYND10 ZNF3 ZNF337 ZNF474 ZNF487 ZNF584 ZNF596 ZNF70 ZNF79 ZNF790 ZSCAN1

Column: 125_2018_4612_MOESM3_ESM.xlsx-EP-Gene_name
Caption: was negative for all contrasted stages, the gene was assigned to iPSCs (ESM Table **5**)  (XLSX 627 kb)
Genes (787): ABCC10 ABCC3 ABCG2 ABHD13 ACCS ACKR1 ACTA2 ACVRL1 ADAM12 ADAMTS5 ADGB ADH1A ADH1C ADORA2A ADPRHL1 ADRA2A AGR2 AGR3 AGXT AHR AK5 AK8 AKR1B10 ALDH1A1 ALDH1L1 AMBP AMH AMIGO2 AMPD3 ANGEL1 ANGPT1 ANGPTL3 ANK1 ANKHD1-EIF4EBP3 ANKRD45 ANKRD54 ANKRD66 ANKS1B ANXA13 AOAH AOC1 AP5Z1 APOA1 APOC3 ARFRP1 ARHGAP9 ARHGEF33 ARHGEF38 ARMC2 ARMC3 ART3 ASIC2 ATOSA ATP1B1 ATP2B4 AVPR1A B3GALT1 B3GAT1 BACE1 BAIAP2L2 BAIAP3 BARX2 BATF2 BBLN BBOF1 BBS1 BBS5 BCL2 BCO2 BHMT BMP1 BORCS8 BRINP2 BTG2 BTN1A1 C10orf95 C11orf16 C11orf21 C11orf87 C14orf93 C19orf44 C1QL1 C1QL3 C2orf81 C3orf70 C4A C4B C6 C6orf118 C6orf141 C7 C7orf57 C8G CA13 CABCOCO1 CACNG5 CADM2 CADM3 CALCOCO2 CALHM3 CAPSL CARTPT CASZ1 CATIP CATSPERG CAVIN2 CBFA2T3 CC2D2A CCDC13 CCDC146 CCDC157 CCDC178 CCDC181 CCDC24 CCDC39 CCDC40 CCDC60 CCDC87 CCK CCNA1 CD164 CD22 CDH10 CDH11 CDH12 CDH17 CDH26 CDK20 CDK5RAP3 CDKAL1 CDKN1C CELA3A CENPS CEP164 CEP41 CEP97 CERKL CFAP100 CFAP107 CFAP119 CFAP126 CFAP144 CFAP157 CFAP184 CFAP210 CFAP276 CFAP43 CFAP44 CFAP45 CFAP46 CFAP52 CFAP53 CFAP54 CFAP57 CFAP61 CFAP65 CFAP70 CFAP74 CFAP77 CFAP90 CFAP99 CFTR CH25H CHD7 CHRNA7 CIBAR2 CILK1 CIMAP1B CIMAP3 CIMIP1 CIMIP2B CIMIP2C CIMIP5 CLCA1 CLDN15 CLDN5 CLHC1 CLMN CLXN CNP COBL COL21A1 COL22A1 COL28A1 COLQ COQ4 CORIN CPA2 CPLANE2 CPM CRH CRISPLD1 CROCC2 CSF1R CTHRC1 CTSO CYP26B1 CYP7B1 DAAM2 DAW1 DCDC1 DENND6B DEPP1 DEPTOR DGKI DHRS7 DIO1 DLK1 DMPK DNAAF1 DNAAF11 DNAAF3 DNAAF4 DNAAF8 DNAH2 DNAH6 DNAH7 DNAH9 DNAI1 DNAI2 DNAI3 DNAI4 DNAI7 DNAJB13 DNALI1 DND1 DOCK5 DOK3 DPP10 DPY19L2 DRC1 DRC10 DRC2 DRC7 DRD2 DRICH1 DTHD1 DUOX2 DUOXA2 DUSP18 DYNLT2B DYNLT5 EDAR EFCAB12 EFCAB6 EFCAB7 EFHB EFHC1 EHBP1L1 EHF ELF3 ELF5 ENKD1 ENKUR ENO4 ENPP2 ERICH3 ERLN ERN1 ESAM EVI5 EXD3 EXOC7 EYA4 FAM110B FAM135B FAM162B FAM163A FAM227A FAM241B FAM81A FAM81B FANK1 FBLN5 FBRS FBXO8 FBXO9 FER1L6 FFAR2 FGB FGF9 FGG FHAD1 FMNL2 FOXJ1 FRMPD2 FSD1L FSIP1 FSTL5 FYRD1 GABRB2 GABRG3 GADD45A GADL1 GALNS GALNT15 GALNT16 GALR1 GALR2 GAS2L3 GAST GCA GCKR GCLM GCNT1 GDA GDF15 GDPD5 GDPGP1 GFRA1 GGT5 GHRH GHRL GIT2 GLB1L GLRB GP2 GPAT3 GPATCH2 GPD1 GPR148 GPR35 GPR88 GPX2 GRIP2 GRM8 GSDMB GSG1 GSTA1 GTF2B GUCY2C H2AC11 H2BC11 H2BC12 HAP1 HECW2 HEY1 HEYL HGFAC HIPK3 HLA-DQA2 HOXA5 HOXB1 HOXB2 HOXB3 HOXB4 HOXB5 HOXD1 HPGD HPSE HRH1 HS3ST5 HSD17B2 HSPA12A HTR1A HTR1B HYDIN IFFO2 IFT172 IFT22 IFT46 IGFBP1 IGFN1 IGSF10 IL22RA1 IL6R INHBA INKA2 INO80B INSRR IQANK1 IQCE IQUB IRAG2 IRF8 ITGA10 ITGAL ITIH1 JAM3 JMJD4 KAT6B KCND3 KCNE4 KCNH6 KCNH7 KCNJ5 KCNK16 KCNMB1 KCTD12 KIAA2012 KIF16B KIF19 KIF6 KIF9 KIRREL2 KLHL32 KLLN LAPTM5 LBX1 LCN2 LDLRAD1 LDLRAP1 LEKR1 LGALS8 LHX4 LIAT1 LIG4 LIMCH1 LRATD1 LRRC10B LRRC23 LRRC46 LRRC49 LRRC53 LRRC56 LRRC73 LRRC74B LRRC9 LRRIQ1 LRRTM1 LRTM2 LTB4R LYRM1 LZTFL1 MAB21L2 MAK MAN2A2 MAP3K19 MAP9 MAPK15 MAPK8IP3 MAPKBP1 MARCHF8 MATN2 MBL2 MC3R MDH1B ME3 MEST METRN MGAM MGAM2 MIB2 MINAR1 MINDY4 MMP16 MMUT MNX1 MORN2 MORN3 MORN5 MPPED2 MPV17L MPZ MRAS MROH8 MSS51 MTG1 MUC15 MYH3 MYOM2 MYOM3 N4BP2L1 NAA40 NAALADL1 NAGPA NAIP NANOS1 NAT1 NBEAL2 NCAM2 NDRG1 NDST3 NEGR1 NEK10 NEK11 NEK5 NELL1 NEUROG3 NFE2 NGF NHLH1 NHLRC4 NID2 NIPSNAP3B NKX6-3 NME5 NME9 NMNAT1 NNMT NOSTRIN NOXRED1 NPAS3 NPHP1 NPHP4 NPIPB2 NPTX1 NPY1R NPY5R NRG4 NTNG1 NTRK1 NUPR1 OCA2 ODAD1 ODAD4 OLIG1 OPRK1 OR51E1 ORMDL3 OSCP1 OSGIN1 OSR1 OVGP1 P2RX1 PACRG PAX4 PBXIP1 PCDH9 PCED1A PCSK5 PDE1C PDE5A PDE6B PDE8B PDZRN3 PELI2 PHLDA1 PHOX2A PHYKPL PIERCE2 PIH1D2 PIRT PLAT PLB1 PLEKHG1 PLEKHM1 PLGLB1 PMFBP1 POMT2 POSTN POU4F1 PPIL6 PPP1R14C PPP1R1A PPP1R3C PPP1R3D PRDM6 PRDM8 PRICKLE2 PRLHR PROSER3 PRR16 PRR29 PRSS12 PRSS23 PRSS3 PSCA PSD4 PTGER2 PTGES2 PTHLH PTS RAB26 RAB36 RABL2A RABL2B RANBP10 RAP1GAP2 RAPGEF5 RASD1 RASL11A RASSF6 RBP1 RCBTB1 RDH5 REC8 REV3L RFLNA RFX3 RFX6 RGCC RGL1 RGS20 RGS22 RGS4 RGS6 RHOH RIPOR2 RNASE1 RNF146 RNF157 RNF183 ROGDI ROPN1L RSAD2 RSPH1 RSPH10B RSPH3 RSPH4A RSPO2 RTL1 RYR2 SAMD15 SATB2 SAXO4 SCG2 SCN1B SCNN1B SCNN1D SCNN1G SCUBE2 SDK2 SELENOP SERINC2 SERPINA1 SERPINA5 SERPIND1 SFT2D2 SGPL1 SH3RF3 SH3TC2 SIRT7 SKOR1 SLC12A2 SLC13A2 SLC14A2 SLC16A6 SLC16A8 SLC17A4 SLC17A8 SLC24A3 SLC26A3 SLC26A4 SLC26A9 SLC2A12 SLC30A10 SLC38A10 SLC38A3 SLC6A12 SLC7A9 SLC9A8 SLCO2B1 SLCO3A1 SMIM14 SMIM5 SMOC1 SMPD2 SORD SOX5 SPA17 SPACA9 SPAG1 SPAG17 SPAG6 SPAG8 SPATA13 SPATA17 SPATA31H1 SPATA33 SPEF1 SPEF2 SPINK1 SPMIP6 SQOR SQSTM1 SRL SSTR2 ST3GAL6 STARD13 STK33 STOX1 STUM SUCLG1 SULT1A1 SULT1B1 SUSD1 SUSD2 SYNPR SYT16 SYT4 SYTL3 TACC2 TACR1 TAL2 TARBP1 TAS2R10 TCHP TCP10L TCP11L2 TCTN1 TDO2 TEKT1 TEKT2 TEKT4 TENT5C TEX9 TF TFPI2 TG THEM6 THRB THSD4 TIFA TLCD4 TM4SF1 TM4SF18 TMED8 TMEM132C TMEM171 TMEM217 TMEM220 TMEM231 TMEM232 TMEM51 TMPRSS5 TMTC2 TNFSF13B TNN TP53INP1 TP53INP2 TPCN1 TPPP3 TRAF3 TRIM50 TRIM58 TRIM73 TSHR TSNAXIP1 TSPAN1 TSPAN11 TSPAN13 TSPAN18 TSPAN19 TSPAN32 TSPYL5 TTC29 TTLL6 TTLL9 TTYH1 TUBA4B TXNL4B TYMP UBXN10 UBXN11 UCN3 UCP2 UCP3 UGDH ULBP3 UPB1 VGLL2 VSIR VSTM2L VWA3A VWA5B1 WBP1 WDR38 WDR73 WDR93 WHR1 WIPF1 WNT5A WNT7B YJEFN3 ZACN ZBBX ZBTB18 ZBTB40 ZBTB48 ZC2HC1C ZDHHC1 ZEB2 ZFAND2A ZFAND4 ZFYVE27 ZMYND10 ZNF3 ZNF337 ZNF474 ZNF487 ZNF584 ZNF596 ZNF70 ZNF79 ZNF790 ZSCAN1

Column: 125_2018_4612_MOESM3_ESM.xlsx-EN-Ensembl_ID
Caption: was negative for all contrasted stages, the gene was assigned to iPSCs (ESM Table **5**)  (XLSX 627 kb)
Genes (828): A1CF A2M AAK1 AARD ABCA10 ABCA12 ABCA7 ABCA9 ABCB1 ABCG4 ABHD16A ABHD2 ABLIM3 ABR ABTB2 ACADVL ACAP3 ACBD6 ACHE ACSL5 ACTL6B ACTR1B ADAM9 ADAMTS13 ADAMTSL1 ADCY1 ADCY4 ADGRG1 AGAP2 AGBL4 AHDC1 AHSG AKR7A3 AKT1 AKT3 ALDH8A1 ALG5 ALOX15 ALS2CL AMACR AMER3 AMIGO1 ANKRD36 ANKRD36B ANKRD36C ANKRD44 ANO9 ANPEP AP1G2 AP3B2 APC2 AQP1 ARHGDIB ARHGEF25 ARID5B ARL6IP4 ARMH1 ARNT2 ARSA ARVCF ASTN1 ASXL3 ATAD3C ATF6B ATG16L2 ATG2A ATG9B ATP2A3 ATXN7L2 B3GNT5 B4GALNT1 BAALC BASP1 BCL2L1 BCL2L2-PABPN1 BMP3 BMP8A BNC1 BOC BPIFA1 BRINP1 BRSK2 BSCL2 BSDC1 BTN2A1 C12orf76 C15orf40 C18orf32 C19orf12 C1QTNF3 C1orf162 C22orf42 C2CD2L C2CD4C C3orf62 C5AR1 C8A C8B CACNA1A CACNB1 CACNB2 CACNG4 CADM4 CALCA CALCOCO1 CALY CAMK1G CAMK2A CAMSAP3 CAMTA2 CAPN8 CAPS CARD9 CARF CARMIL3 CBARP CBFA2T2 CCDC188 CCDC50 CCKAR CCNP CD274 CD302 CD6 CD74 CD82 CD8A CD96 CDH4 CDK5R1 CDK5R2 CDKN1A CDKN2B CELF3 CELSR2 CELSR3 CEND1 CERS3 CES2 CHKB CHODL CHRNA1 CIDEB CIROZ CLASP2 CLCA2 CLCN1 CLEC16A CLGN CLPS CLSTN3 CLVS1 CMIP CNKSR3 CNTNAP5 COBLL1 COG1 COL17A1 COL3A1 COL7A1 COQ10A CORO2B CPLANE1 CPPED1 CPT1B CRB2 CRELD2 CRHBP CRTC1 CSDC2 CSGALNACT1 CSNK1G1 CSTPP1 CTSD CTSE CXCL12 CXCL16 CYP19A1 CYP2E1 CYP3A7 DAPP1 DCC DCN DENND4A DGKG DIRAS3 DISP2 DISP3 DIXDC1 DLGAP2 DLGAP4 DLL4 DLX5 DMAP1 DMXL2 DNAH1 DNAH12 DNAJB9 DNAJC18 DNAJC3 DOP1B DPEP1 DPYSL5 DTX3 DUSP1 DUSP3 DUSP8 DYRK1B EFCAB5 EFCC1 EFNB3 EGR1 ELAVL2 ELAVL3 ELAVL4 ELMOD1 EME2 EMX2 ENDOD1 ENDOV ENTPD8 EPM2A EPS8L3 ERAP1 EREG ERP27 EXTL1 FABP1 FAM194C FAM219A FAM219B FAM229A FAM78B FAXC FAXDC2 FBN1 FBXL16 FBXO16 FBXO25 FBXO32 FEV FGD4 FGF14 FGF18 FGL1 FNDC7 FOS FOXD4 FOXF2 FRK FSIP2 FXYD6 FZD6 GABRR2 GALT GAP43 GBP1 GCH1 GDAP1 GDPD1 GFI1 GIP GIPR GJB2 GJB6 GJD2 GNG2 GNG3 GNG4 GNG8 GOLGA6L4 GPAT4 GPC1 GPC2 GPR137C GPR142 GPR149 GPR153 GPR158 GPR162 GPR87 GPRIN1 GPS2 GRAMD2A GRHL1 GRK4 GSK3B GSTT2B GTF2H4 GUCA2B HAL HCN3 HCN4 HDAC10 HECTD4 HEXD HGD HID1 HM13 HMGCLL1 HNF4G HRK HS3ST4 HSD11B1L HSD17B1 ICA1 ICA1L IDUA IFFO1 IFT38 IGSF22 IKZF2 IL10RA IL11RA IL15RA IL36RN ILDR2 IMPG2 INPP1 INPP5J INSM1 INVS IQCN IRF2BP2 IRGQ IRX5 ISL1 ITIH2 IZUMO4 JUN JUNB KALRN KANK4 KAZN KBTBD4 KCNA2 KCNA3 KCNAB1 KCNB2 KCNIP3 KCNJ6 KCNK17 KCNK3 KCNN3 KCNN4 KCNT2 KIAA0408 KIAA1549L KIF3A KIF5A KIF5C KIRREL3 KLC2 KLF4 KLHL27 KLHL29 KLHL35 KLHL42 KLK12 KLK6 KMT2C KRABD2 KRT23 KRT40 KRT7 KRT80 L3MBTL4 LAMB3 LAMB4 LAT2 LCORL LETM2 LHX5 LIN7A LMF1 LMTK1 LMTK3 LMX1B LOC124900286 LOXL3 LPIN3 LPXN LRFN5 LRP10 LRP4 LRPAP1 LRRC31 LRRC37A3 LRRC4 LRRC66 LTBP2 LY6G5C LYG1 LYZ LZTR1 MADD MAL MALL MAN1A1 MAP1B MAP2 MAP3K10 MAP3K12 MAP6 MAPK11 MAPK12 MAPK8IP1 MAPRE2 MARCHF4 MATCAP1 MATCAP2 MBD5 MCF2L MCHR1 MET MFSD6 MGAT4C MGRN1 MICAL1 MIMS2 MINDY1 MINDY3 MLLT11 MLXIPL MMP1 MMP24 MMRN1 MPPED1 MPZL2 MRNIP MROH1 MRPL38 MST1 MSTN MTCL3 MTMR4 MTSS2 MUC1 MVB12B MYH4 MYH8 MYLK4 MYO15A MYO16 MYO1G MYO3A MYT1 MZF1 NAA60 NACAD NANOS3 NAV1 NBEA NCAN NDNF NDST2 NDST4 NECAB2 NECAB3 NEIL1 NEURL1B NEUROD1 NFKB1 NHERF4 NIBAN3 NICN1 NISCH NKAIN3 NKX2-2 NKX6-1 NLRP1 NNAT NOL4L NOXA1 NPAP1 NPC1L1 NPFFR2 NPIPB15 NPM2 NPNT NPPC NR0B2 NRSN2 NT5E NTN3 NUDT19 NUMBL NUTM2B NXPE2 NXPH1 NYAP1 OAZ3 OR2W3 ORM1 OSR2 OTULINL P2RX6 PAM PARP6 PAX6 PCBP4 PCDHA10 PCDHA2 PCDHA6 PCDHB10 PCDHGB4 PCDHGB6 PCDHGC4 PCNT PCP4 PDE2A PDK2 PDX1 PDZD2 PELI3 PENK PHACTR3 PHF2 PIANP PICK1 PIGM PILRB PKD1 PKIA PLA2G4F PLCB4 PLCL1 PLD3 PLD5 PLK3 PLPPR5 PLSCR3 PLXNA2 PNMT PNPLA7 PODXL2 POMT1 POU2F2 PPFIA3 PPL PPM1L PPP1R10 PPP1R9B PPP2R5B PPP3R2 PRKAR1A PRKCH PRPH PRR14 PRR3 PRR4 PRRT3 PRSS27 PRTFDC1 PRXL2A PRXL2C PSD PSD3 PSG4 PTCH1 PTCH2 PTCHD4 PTGDR2 PTGER4 PTH1R PTPMT1 PTPRQ PXDC1 PYROXD2 PYY RAB11A RAB30 RABGGTA RALGDS RAPGEF4 RAPH1 RASA4 RASGRP1 RBBP9 RBP4 RD3 REEP3 REM2 RESP18 RETREG1 RGL3 RGP1 RGS7 RGS9 RHBDD2 RHOB RHOBTB1 RHOBTB2 RHPN1 RIMS2 RMC1 RNF150 ROS1 RPH3AL RPS6KL1 RTN2 RUBCN RUNX1T1 RUSC2 RWDD2B RXFP3 SAMD14 SAMD5 SARAF SAXO2 SCAMP5 SCART1 SCGB2B2 SCN9A SDK1 SEC14L5 SEC31B SEMA4F SEPTIN3 SEPTIN5 SERF1B SERPINC1 SESTD1 SETBP1 SEZ6L SFMBT2 SGCB SGCD SGPP1 SGPP2 SH2D3C SHANK3 SHC2 SHC4 SHTN1 SIAE SIK3 SIM1 SKOR2 SLC12A5 SLC23A2 SLC24A4 SLC2A11 SLC32A1 SLC35B1 SLC35D3 SLC37A1 SLC38A11 SLC39A6 SLC3A1 SLC45A2 SLC46A1 SLC4A3 SLC4A5 SLC5A8 SLC7A4 SLC8A1 SLC9D1 SMARCA2 SMIM32 SMOC2 SMPD3 SNAI2 SNX15 SNX19 SNX32 SNX4 SOX1 SPIRE2 SPOCK3 SPPL2B SPRED3 SPRN SPRR1B SPRR3 SPRTN SPTB SPTBN2 SPX SRGAP3 SRRM4 SSBP4 ST18 ST6GALNAC5 STK16 STK36 STKLD1 STMN4 STRC STXBP4 STXBP5 STXBP5L SUCNR1 SULT4A1 SURF4 SUSD4 SYT11 SYT5 SYT8 SYVN1 TAFA2 TAGLN3 TBCC TCAF1 TCIM TECPR1 TECTA TENM2 TERF2IP TFAP2B TGFB3 THSD7A TIMP2 TLCD3B TLE6 TLR5 TM7SF2 TMEM114 TMEM121B TMEM132A TMEM132D TMEM145 TMEM151A TMEM169 TMEM184A TMEM196 TMEM200A TMEM200C TMEM233 TMEM242 TMEM40 TMEM59L TMEM61 TMEM62 TMEM65 TMEM74B TMEM86A TMOD1 TMOD2 TNFAIP1 TNFRSF21 TNR TNS1 TOX TOX2 TP53I13 TP63 TPGS1 TRAK1 TRAPPC14 TRAPPC9 TRH TRIM46 TRIM55 TRIM66 TRPC7 TRPM3 TRPM5 TSGA10 TSPAN2 TSSC4 TTBK1 TTC13 TTC28 TTLL10 TUBA1A TUBB3 TVP23A TYK2 U2AF1L4 UBE2QL1 UBXN4 UGT2B11 UMODL1 UNC5A USH2A VASH1 VAV2 VGF VIL1 VIT VLDLR VMA12 VMAC VPS16 VPS37D VTCN1 VWA5A VWA5B2 WDR6 WDR97 WIPI1 WNK4 WNT10A WNT2B WNT4 WNT7A WNT9A WSCD2 XBP1 XKR4 XKR7 XPA YIPF3 YPEL4 ZBTB7C ZC3H12C ZDHHC11B ZDHHC14 ZFP90 ZKSCAN1 ZMYM5 ZNF197 ZNF251 ZNF287 ZNF316 ZNF34 ZNF382 ZNF428 ZNF512B ZNF555 ZNF750 ZNF76 ZNF774 ZNF821 ZSCAN30 ZSWIM8 ZZEF1
